Paper: PMC12399450
Source: Rummagene, which extracts columns of genes from supplementary tables. Genes are given as human symbols even where the study used another organism, and not in the table's order.

Column: 10238_2025_1844_MOESM9_ESM.xlsx-Sheet1-Supplementary_Table_2_Determination_on_80_DEMNGs
Genes (78): AARS2 APTX ATP5F1A ATP8A2 ATPAF2 COQ4 COQ6 COQ7 COQ9 COX14 COX15 COX6A1 COX6B1 COX7B COX8A DARS2 DGUOK EARS2 FARS2 FASTKD2 GFM1 GTPBP3 HARS2 HSPD1 IARS2 ISCA2 ISCU KARS1 LARS1 LARS2 LRPPRC LYRM7 MFN2 MRPL3 MRPS7 NARS2 NDUFA1 NDUFA10 NDUFA11 NDUFA13 NDUFA2 NDUFAF1 NDUFAF2 NDUFAF3 NDUFB10 NDUFB11 NDUFB3 NDUFS1 NDUFS3 NDUFS4 NDUFS7 NDUFS8 NDUFV1 NFU1 OPA1 PARS2 PDSS1 POLG POLG2 PUS1 RMND1 RRM2B SARS2 SDHAF1 SDHAF2 SUCLA2 SUCLG1 SURF1 TARS2 TFAM TRMT5 TRMU TSFM TYMP UQCRB UQCRQ VARS2 YARS2
